Source: Rummagene, which extracts columns of genes from supplementary tables. Genes are given as human symbols even where the study used another organism, and not in the table's order.

Genes (6): IL17A IL6 CCL2 IL1B EGF CXCL10
Column: jcm-10-02986.nxml--Unnamed_0
Caption: HC were not significantly different, but for uMCP1 (p = 0.022) as shown in **Table 5**  Comparison of the urinary concentration of the evaluated cytokines in patients with ATN and healthy controls. * Statistically significant differences. ATN—acute tubular necrosisI-TAC/CXCL11MIG/CXCL9IL1BCXCL10IL6IL17TNFαIFNαMCP1EGF

Paper: PMC8268986
